Source: Rummagene, which extracts columns of genes from supplementary tables. Genes are given as human symbols even where the study used another organism, and not in the table's order.

Genes (10): STX1B, PTK2B, ATP2B2, NCKIPSD, SYN2, CDK5, SCN1A, KCNC1, MAP2K1, GRIN2A
Column: v319.xml-Table_2-Amygdala_AMY

Genes (10): ATP2B2, HPCA, SCN1A, SV2B, SPTBN4, MAP2K1, STX1B, KCNC1, FAM163B, GRM4
Column: v319.xml-Table_2-Orbitofrontal_cortex_OPFC

Genes (10): HPCA, MAP2K1, SCN1A, NALCN, SPTBN4, FAM163B, DBH, ATP2B2, KCNC1, SV2B
Column: v319.xml-Table_2-Unnamed_6

Genes (10): KCNC1, FAM163B, ATP2B2, MAP2K1, HPCA, ATP1B1, ACHE, DBH, ADARB1, SPTBN4
Column: v319.xml-Table_2-Unnamed_9

Paper: PMC11017751
